Paper: PMC5123897 (part 3 of 4)
Gene lists read by software from the paper's tables and supplementary files (Rummagene). Names were converted to human gene symbols, whatever the organism studied; row order is not kept.

Column: mmc3.xlsx-Prioritized_genes-Unnamed_1; mmc3.xlsx-Raw_gene_scores-Unnamed_1; mmc3.xlsx-Known_candidate_AI_genes-Table_S3_Candidate_genes_prioritized_on_the_basis_of_GWAS_and_PCHi-C_data; mmc3.xlsx-Genes_in_known_AI_DSRs-Table_S3_Candidate_genes_prioritized_on_the_basis_of_GWAS_and_PCHi-C_data; mmc3.xlsx-Top-scoring_SNPs_and_fragments-Unnamed_1
Genes (2461): VAMP4 CD44 RARA NUDCD3 TNFRSF14 CARD19 PLCD1 CYTH1 KIFBP HNRNPH3 ADAM12 ATPSCKMT OR2W3 MYO9B CMC2 BTG2 OGFOD3 ISCU PLEKHG3 NACA2 SLC35G6 PYGM CLEC12A ZPBP MTA3 PHLDB2 PRR19 SCARA3 CENPP AKR1D1 LRCH1 TRIB2 CAMK2D CCNA1 TMPRSS6 ENTREP3 PRM2 TMED10 MLST8 ADAM19 BET1L CHMP1A COPS7A POFUT2 GOT1 TSPAN31 MRPL47 FAM168B PHTF2 TRAPPC6A SPINT1 RMI2 NDUFC1 CDC42EP3 DHRS13 FASTKD3 H2AC7 WDR24 HOXC6 CLK2 PARP11 RNF103 MOV10 FAM219B SDK1 LENG8 ACAP3 GNPDA1 RFK IRS1 RPL23A MAFB MED11 CD3G UBE2U PPL FOXRED1 NABP2 SYTL3 PIH1D1 HSD3B7 ZFHX2 GAN FIGN ATP6V0A1 LAMA5 MARCHF6 IGF2R CDHR5 GLT1D1 SMG6 ASIC1 STYXL2 MXD3 CPZ PRM3 TMC8 ICAM3 SLC15A4 RER1 CSRNP1 SBF1 HOOK1 CBLN3 KRTAP5-5 EIF3G IFITM3 ODR4 MAZ SLC67A1 F2RL1 IQCN PTEN MTNR1B IARS1 CELSR2 LYRM7 AP3S1 CCDC57 NFATC2IP UBE2C MAX MYLIP CISD2 NAA15 TBK1 CCND3 CCDC102A POLR3B ZFYVE26 BRINP1 SLC61A1 DOCK5 C1orf105 CTDSP2 TRAPPC4 TENT4A WDR59 BRF1 PUS10 TRMO SST CCR7 LRRC45 CYS1 MANSC1 LETMD1 FAM171A2 PEX13 INSL6 RBM39 EEF1AKMT3 CCR6 GADD45GIP1 RAC3 HLX PPM1B DEXI BSN CUL1 FBLN2 PPP6R1 ATP2A1 DAB2 UBE2J2 NEDD8-MDP1 ZNF408 CREB3L2 HDDC3 ZRANB2 SLC25A22 NLRC5 CD3E TMEM134 NCF4 CLK1 SLAMF6 SBF2 RHOT2 COX6A2 CYP20A1 ZNF500 ATG16L2 COL27A1 RNASEH2B CDCA2 GMNN LTBR DNLZ RNF4 RGS10 TAL1 WNT7A HTR7 DEFB134 RPL22 ZNF268 ANKRA2 PIEZO1 TPST2 RASA1 TNFRSF11A UPK2 MYL4 ATOX1 FOXP4 ANAPC13 JMJD8 SIRT1 DIPK1A ZBTB7A ZNF267 APOE CD27 RAD23A ZBTB4 ZGPAT RTN2 DYDC2 MFSD6 HOXB13 TICAM2 SSBP4 ARHGAP31 PAFAH1B2 GNAS CD5 TEDDM1 AP1G1 SLC34A3 ATG4D ANO9 LBP KIAA0930 GAK HES5 HMGA2 FOXO1 TAF12 DGKQ STIM2 IDUA IPO4 ASB15 CDK11B CTRB2 CNOT4 TRNAU1AP CAB39 MED13 CXCL12 SWT1 MEGF9 GZMB SRP72 TIMP4 GTF3C2 SRSF11 MATN1 PPP1R13L SEMA4D SOST MFN2 CGN MARCHF9 NDUFB9 FGF1 KHNYN AIP PACSIN2 TCF7L2 MRPL37 GTF2H1 FGFRL1 CHRNE ESPL1 SYCE3 CLPTM1 COXFA4L2 SAP25 KIF12 LSM4 ABCB10 NEDD8 FBL STIMATE MMP23B LMF2 NYNRIN ZNF891 NELFB SATB1 CYP27B1 RASSF2 PTDSS2 DNAJC30 TPMT PSME1 ATP2B1 MRFAP1 FNTB HAPSTR1 ANAPC2 UTS2B EEF1E1 STARD3 HNF1A PLCH2 CD3D PLEC NFIX FPR2 SNRNP27 SMOX ACADS RFXANK PRPF6 RARG USP33 ZFP90 CD79A LEKR1 DNMT1 STK39 UNCX EOMES ARMC5 KCNJ16 MEAK7 ASCL2 ATP1A1 MPV17L2 HOXA2 ACTL6B PPA2 IFT74 POLD1 EIF2AK1 AASDH PCCB TXNDC5 BCAS1 KLLN FCAMR IGF1 PPIL3 BABAM2 EXOG RBM26 PGS1 FAM187B POP5 PIGR TP53BP2 MAD2L1 MMP25 ARL5C NUMB ECE1 CIC AP1G2 USP30 TMEM245 HOXA3 IRF7 ICAM1 C11orf58 MFF HOXC5 BPIFB4 HYCC2 RABL6 FOXP1 POU2F1 SPACDR CEP63 EDEM1 HEXIM2 XPO6 MDP1 PRR7 SAMD4A REST MYC PRKAB2 RFXAP RREB1 TARBP2 GPR162 DCTN2 XKR6 RLF IFT80 ZNF345 IGF2BP1 ATF7IP INTS8 ING3 ALDH16A1 FTH1 PTMS IKZF3 CALM1 PLCG2 DYNLT1 SAMM50 IL12A LTB4R SLC12A3 CMTM5 RHOD POPDC2 C6orf62 ERGIC1 SYMPK IL22RA2 CARNMT1 TMEM151B PSMD5 CLCN6 TSPAN14 KCTD17 HS3ST1 TOMM40 TNFSF13 HOXA1 ARL5B ZNF524 ANKRD1 NFATC4 CDO1 SMIM23 TM6SF2 ZMYND19 IL20RB BLOC1S3 YOD1 PEMT PCNX4 NSG2 ARTN TPI1 LNX2 FAXDC2 PIM3 SLC26A1 FUS KBTBD2 AGPAT2 BNIP3L HERC4 KCTD11 STK36 VMO1 SRMS UAP1 CTSB SPATA33 BLOC1S4 OS9 CCDC116 CTDSPL AVIL SPEF2 SOX15 CHD8 USF2 RNF25 USP36 WRAP53 TOMM6 ZNRF1 TRMT11 TRAK2 CERT1 PITX1 USP1 BAZ1B ATXN7L3 EML4 CCNI LRP3 CEBPB ACADSB SEMA7A MRPL46 IMMP1L MADD ATF7-NPFF ITGA4 CRTAM PSMB6 PPAN NPM2 NUP50 MFAP2 CELF3 DLX6 IL25 PTPN2 CARMIL2 ZMIZ1 EDEM3 PINX1 GSTP1 CHRNB2 TMEM196 ZPR1 FAM234A POU2F2 DCPH1 DDX10 TSSK4 SERP1 ACD TIAL1 BCL2L12 AGGF1 MYCBP2 AARS2 MIIP PMPCA SLC4A1AP JAK2 PDE4A CLCF1 SGMS1 PUF60 MVP DCPS IKZF5 SSTR2 NCOR2 ARAP3 UBE2D3 GPR61 DENND3 TRAF7 GGT6 TTC1 CCT5 ZNF585A CNNM2 CD4 GCDH CMC1 ARHGAP18 ADAMTS16 DHH KDM8 TTC39B CD37 WASHC4 MTAP UBA5 AAAS PRR5L SLC25A35 COLGALT2 BPIFA1 THNSL2 HEATR3 ETNK2 TFAM COBLL1 SCRN2 EXOC1 TUFT1 DCXR TAGLN ACTR8 SRRD GDPGP1 PRRT2 ZNF576 NENF RGS9BP SELENBP1 FADS3 C5orf47 TGS1 RAD51B ZBTB44 SLCO4A1 UBTF CD7 PSME3IP1 ZNF669 MAN1B1 KIF1A ST6GALNAC3 COPZ1 PRKCH RHBDL1 SMAD7 SECTM1 YDJC IL33R TRAPPC3L CDC42EP2 LONRF1 FABP6 PIDD1 PIGC GEMIN5 APH1B ZBTB25 QPRT ACTR3 SCAMP3 SPATS1 PAN3 ADM2 USP37 SERPINI1 METTL4 CASP10 RNF41 OXSR1 EFHC1 AK3 ARHGEF25 NOG ICMT REL RTP2 HAUS6 PLEKHA1 SMIM1 IL1R2 PDCD1LG2 CCDC88B SYTL2 BCAR1 TBC1D30 AEBP1 PTGS2 DAPK2 TINF2 METTL21A FGF11 POLR2E MAP2K5 FAAP24 RIOK1 HOXB5 NEK10 PGGHG TGOLN2 CXXC5 FMNL1 USP7 LYPLAL1 LSR ZBTB1 TMEM161B SOX4 EMC9 CD69 LRRC23 SMARCC2 STAT4 HOXB8 NRBP2 CLCN7 ZNF580 SURF4 FLI1 PRDM8 AJM1 MGAT5 STUB1 PCGF3 ACAP1 DHCR24 HMX2 TENT4B RPS6KB2 MRPL33 CALCB FRRS1L NRXN2 SIDT2 CXCR2 GABARAPL2 TMC4 S1PR2 DCAF11 USP49 MYBPC2 TAPBPL MRPS11 TBC1D2 CDKN2D NDC80 FLNB EIF1AD CRIM1 COPS7B MON2 ZMYND15 COL9A2 LRP1 FOS HUS1 TBC1D14 FSD2 STPG3 ARID5B KLF16 CCDC183 TMEM18 CENPQ RNF212 CD244 ROPN1L GAB1 TRAF1 PRKCQ RPS25 FOXF1 AHCTF1 ARSA ADGRG5 STAG1 ICAM5 ENTPD2 ARPC5 PAF1 SLAMF1 TBL2 GFM2 TEAD1 MTPN LENG1 SLC11A1 IFT52 KCNK3 CLEC9A SLC7A10 NEK2 GRB2 NUAK2 LSM7 SLC7A8 TMC6 GLI1 RASGRP1 GUCA1A CEP55 KCNJ12 BBS12 CIMIP2A ENTR1 SIRAL2 GLYR1 XRCC1 PEG3 RPL27A ADCY4 OR2T4 IRF1 IL18R1 LCLAT1 HS2ST1 GADD45G LIAT1 PPP3R1 SLC39A5 CDKN2C CAGE1 ANKRD31 PLAG1 CD2AP CENPN ZDHHC19 NPL ATP5PO PSMB4 WASHC5 DCHS1 FADS1 FBXO44 CASKIN1 APOC4 CCL7 UBLCP1 HCN3 SPAG16 CDK4 INAVA ERCC4 CPNE6 GEMIN7 CDC73 CIRBP DHX29 ACADM STX1B CCDC170 PTK6 WWP2 NEURL4 COLEC10 PRKAR1B HAS1 CETP ZFAND6 MLF2 MED24 NCF2 CLDN23 CTRB1 TBCCD1 TMEM238 RPL28 SLC34A1 MBOAT7 RBM22 FBXO15 SELENOS SESN3 FAM174A TANGO2 POLR1D RNF207 HBP1 TMEM68 SELENOT SSH2 SSR3 PGBD2 POLR1G NKX2-3 KIF5A HHIP C17orf107 OXSM HDDC2 YY1 HSD17B12 APH1A GPR19 CDK12 MYNN SRPRA SNAPC1 CORO6 TM2D2 GDI2 TSSC4 FYB1 TAOK1 RNF103-CHMP3 FNDC3B HOXA5 VASP MRPL28 ARSG NHLRC3 CD19 MAU2 CNEP1R1 CDC37L1 GPR160 UBAC2 BCKDK PLEK IL12B NFKBIE PCIF1 GPA33 POLR1F ENKD1 TMED7-TICAM2 RPL37 IL10 TSEN34 NDUFB3 PRXL2A PIK3CA STAC3 TRIM45 GKN2 KCNJ13 CABP4 DIP2B MARCHF8 TYMP CASP8 NLRP6 NELFCD PDE6D TAF4 YIF1B TEAD2 ATP23 PLEKHN1 BCL6B NSRP1 UBASH3B SLC26A3 SLFN5 COMMD2 HAUS8 LPP REEP3 MORN1 FPR3 LPAR5 POLR3A ARL4C ABCB5 MAMDC4 IPO8 WLS HHEX CDIPT PADI4 USP42 BRIP1 SIK3 ELP5 TUBB4B ACOX2 ANKRD13D HOXB7 MICOS10 PFKFB3 ADCY9 TPRG1 MED29 SLC5A3 ZNF778 MRPL4 CDK5R1 TEX19 GALC SRFBP1 EXD3 HOXA13 TNFSF12 SHISA7 H6PD APOC2 POLR2B OPTC EVX1 BMP6 C19orf38 IRGQ NEK7 SNX6 AMBP MTFR2 CD68 GPR152 CALHM6 ITK PVR CCNL1 GORASP1 ZNF703 ZNF575 NRIP1 CUEDC2 RRBP1 TNFSF12-TNFSF13 ANP32E ZNF774 ABCE1 PLCXD2 ZNF668 IFNAR1 SPTAN1 ZNF22 PCNA HNRNPA2B1 HNRNPA1 SLC26A8 CSF2RB BHLHE23 SPATA7 DHRS7B GMIP ZNF512B CKM TUBB1 PFAS S100P TATDN1 RNF208 PIP4K2C SUGP1 ILF3 STX1A AMPD2 SKIL NSD1 CBX8 RNF166 POC5 TMCO4 ZMYND8 FUT7 OTP ANXA6 PSD3 MSL2 TCP11L2 PRDM1 ISYNA1 HOXC9 PPHLN1 ANKRD61 JMJD1C VAMP1 SSNA1 LNPEP SF3A2 FBXW5 CEACAM18 ELP4 CXCL16 VAV3 CTSG RAB28 CLDN7 LSP1 MPI ARIH1 ABCA2 SLIT3 BRD3 TIGD3 SELENOK TLCD1 BYSL CNOT8 CRTC3 C1orf174 SP7 POLM SPN TNFAIP3 BRD7 BCL6 GSTCD AOC1 MLEC FGL2 PRND OGFR FOXC2 CBX3 CORO2A APOB SNRNP48 BTBD2 FANCC ERAP1 TMED9 NGLY1 CARD9 MRC2 MYB DCLRE1B HPS4 IL2RB CD22 MYH6 ZNF878 NLE1 PHF19 ANKRD9 CHD1 IQUB LIX1 DNAJB11 VNN2 WNT16 LRCH4 TPM1 IRF9 RPL14 CEND1 NR3C2 FCGR2A KIAA2013 KMT5C CENPX MAPK8IP2 HYDIN PLD2 C4orf36 KCNN4 AKTIP WDR27 CCDC171 VILL GPX2 LDHA DNASE2 SEC61G DYNLT2 AAMP CCDC106 ITIH4 CBX5 ZNF692 H2AZ1 EMILIN2 MXD1 GRK2 HAND1 WDFY4 PAPPA CHST6 URB2 CNFN ENKUR C9 MTBP ZBTB49 DSP BAZ2A TNFSF8 SPECC1 ZNF628 C16orf86 TTC17 GP1BA PTPN22 BLM CPED1 PTPRC SLC44A2 HOXC13 EHMT1 AURKA PLCL1 FXR2 MRPL51 WASL KEAP1 PREPL FDFT1 TSPAN17 DPH5 GRINA NEK9 PCDH9 GAB2 PSMD13 CD48 PADI3 TP53 MRPL22 TTI2 C15orf40 GATA4 GABBR2 TOR4A FEM1C WNT5B ALKAL2 ZBTB39 AIRIM CPSF1 SH3YL1 INPP5E PNO1 TMEM254 KRI1 ACVR2B PGAM2 TM9SF1 FOSB SH2B3 APP SIRPB1 PDC IDI1 TMEM61 PSMD7 PLCD3 CCNG1 FNDC11 NYAP1 C16orf54 TTI1 GSPT1 ZNF710 RSPH14 MMUT DUSP12 LUC7L PHACTR4 UGT1A1 CDCP2 PTGES3 CHRNA9 C1QBP TP53INP1 ADGRB2 SPTLC1 GNS P2RY11 MED20 IL24 TRIOBP NCAPH2 NTSR1 CYB5R5 TTYH3 FAR2 INHBE HERPUD1 DNAJC21 RCL1 ZFAND4 JAK1 VPS37D NDOR1 NOA1 PPIL4 PLGRKT CEP89 IKZF1 GBE1 NUP155 FAM3C CCND2 S1PR5 MARS1 METTL1 HPS5 SLC30A8 SSBP3 DST GDF5 WIPI1 FCMR AMZ1 WFIKKN2 AEN CMA1 JARID2 EN1 TCF7 TMEM128 TUFM STX10 REC8 MTREX ZNF683 PGP MPC1 CTU2 MED7 GOLPH3 MTF1 ACP1 ILK CNPY2 STAM PTPN14 E4F1 LPIN3 SLC35B2 SH3PXD2B RSBN1L ITGAX INS-IGF2 PRELID3B LPIN2 MSI2 IREB2 H3C4 CCDC121 AGAP2 PWWP2A LMAN2 SUOX PCK2 TNFSF15 DAND5 PLS1 HAPLN4 ARMC6 G6PC2 CBARP ACSL1 CAPRIN2 DPT LIN7C QKI GLCCI1 RPS2 INTS10 POLR2A PPP3CA DAD1 FGFR4 CHD4 RNF31 TGM5 RAF1 ANKMY1 ZNF234 FFAR2 ARVCF FGF18 PTPRK MFHAS1 ZNF350 GLUL SGO2 GFAP MCIDAS ARHGAP1 OGDH TMEM237 RAB22A TTC21A MYL12B SNAPC3 IFT27 ISOC2 CXCR5 SPRED2 MAEA H1-10 NCK1 SNORC PEX10 INHBC RBKS MUSTN1 TAF10 DOT1L TIRAP TBX2 CPTP CIDEB MYL2 RBPMS ASPN SLC25A42 HBS1L HMMR GIPR PLEKHA2 TGFB2 THNSL1 HOXA6 ZDHHC7 APOH ARRDC3 B4GALNT4 PTPN12 ST8SIA4 SLC39A13 SLC12A7 CCDC50 SLC16A11 SAE1 FDX2 MESP1 CFLAR TAF8 HDAC9 ITGB7 SENP3 TLE3 TIMM21 TMEM203 MLC1 ETS1 TNIP1 FBXW2 LYPD3 ORC2 DNASE1L3 GALNT14 CDC42BPG FIMP1 ZNF513 MAB21L3 SMPD1 CSK DGKA ZNF428 BZW1 FBXO24 EFCAB12 PRMT2IP ELL2 C2CD5 SLC16A6 PRXL2B NOP2 CTSH RIPK3 ZFP36L1 UBAC1 WTAP NEK8 MKLN1 SBNO2 CYSRT1 RABEP1 CDK2AP2 FAM53B ANAPC10 ZZZ3 ARRDC1 SCARB1 ADAM10 CUX2 HTR3C CLEC7A IFNAR2 PIP4K2A CIMAP1B ATP5F1D SUGP2 BCAT1 SLC25A47 PRDM16 SATB2 ZGLP1 IRX5 OTUD4 ATN1 ZNF581 NAB2 IFFO1 GIGYF1 CH25H OLFM2 RSPH6A TNNI1 BEND6 ARFGAP2 SECISBP2 BDH2 PRSS36 IPO9 ZBTB46 SRRM5 TRMT1L TMEM86B CYLD PBLD C6orf120 GNAI3 PARP10 CCL2 ZNF473 ZHX3 PLB1 RMND1 ZNF10 NGRN HIF1A DNAJB14 STOM NCOA2 THPO IRAK4 HKDC1 PINLYP RPIA CBLL1 HOXA10 GLTPD2 SMG9 TTLL6 DOK3 NRSN2 CD1C CCDC174 AKAP10 FMOD ACTR2 RO60 RGS2 DEFB136 MAP3K12 OR14A2 IGFL4 CD101 ICAM4 SS18 HIVEP1 VPS35L PLXNB2 ARHGAP9 ANO1 ABCA1 UAP1L1 DUSP16 CADM3 ADRM1 RNF186 IRF8 KIAA0232 KCNAB2 TM4SF20 CTDSP1 BUD23 MSH3 HEY2 DTHD1 TP73 CISD1 SLC9B2 RERE MCPH1 THTPA WARS1 SOCS1 HNRNPC GAPDH MAP2K4 SPAG6 NOP9 TBC1D5 ZEB1 RORC RORA ARHGAP27 SPP2 HOXB9 TAC3 CA14 RPA3 NOXA1 WNK1 ERCC6L2 IER2 CTSZ PPAN-P2RY11 UBE2Q1 STAT6 RP1L1 TPRN PHB2 SNAI2 NUDT16L1 TIMP3 WDR88 HIF3A PHPT1 RASA2 NUCLEOLIN SLC9A4 FAF1 ANGPTL1 ZPBP2 UBE4A HOXA9 ESYT1 WDR90 HNRNPM ANKRD27 TAB2 AMHR2 GPR146 UBE2S SUPT16H RPS21 SMAD3 NOCT RAB11B RGCC CSGALNACT1 BUB3 GIP METTL13 RYBP ASPRV1 CAPZB IL6ST CCL20 MFAP3 CEP295NL FCRLA NABP1 PCSK9 GRK5 ERI1 ZNF740 ITPK1 DSE CPO PTGFRN FOXL1 MYOC SLC6A3 VAPB PEX7 CHIT1 SERPINH1 EDN1 KATNIP PRKAA1 MBD6 ERBB3 TCEANC2 RPS3 ZNF790 KCTD18 CACNB2 CSRP1 SLC35G2 UMAD1 CORO7-PAM16 NPR2 SPDL1 PARN HINT1 BEST1 PRR5 DOCK6 NAT14 PACC1 SF3B1 KLF3 ODC1 TMEM59 OSBPL2 ATG12 RPS7 COTL1 SSH1 BCL9L LYPD5 STK11 LRIG1 PADI2 KIF22 PHF13 PNKD TP53I13 TAGAP TLCD3B METTL3 TMEM201 IL2RA PA2G4 ACTRT2 STMP1 CHURC1 ZNF142 RNPEPL1 UTP25 SUSD3 ZNF514 COMMD9 CHTF18 OTULINL BPIFA3 SIGLEC5 ACTL6A WRAP73 MARK4 ANKRD13B UGCG BATF SELENON NT5C1B HOXC12 FNBP4 DPH1 FAM222B STK33 UFM1 DOC2A MAPK1 EIF1B FSD1L USP38 SLC25A29 ATF6 RAVER1 CABP1 CNTRL SPRY2 DEDD2 POLK DUSP28 SCN5A TNPO2 MTHFR SOX7 CMIP LCN10 DUSP1 MKRN2 NRL TMEM175 VNN1 ING4 CPA2 APOA1 PSMC4 GRB10 ATXN7L2 PROSER1 ACTRT3 SPC25 APOC1 DNAJC1 CXCR6 ERF KCNMA1 LMX1B SEM1 SNX17 TRIM24 IGF2BP3 INTS12 GARIN3 TFIP11 JPT2 CAMKMT ZNF526 GDF7 LYN PUM2 TCTN3 EMG1 SAP30L DNMBP EIF2AK3 SMC4 GIT1 LBH KLHDC10 GNAT2 IPMK WDR3 AZI2 NINJ2 NFATC1 TRIM59 PLEKHJ1 NOSTRIN APBB1 KLHDC7B CEACAM19 BARD1 ZFP36L2 ITIH1 MRPS6 AFF1 BHLHE40 MIB2 SIGLEC14 RBMS2 TSC22D4 CEBPA SIGLEC8 TIPARP TMEM160 NEMP2 USP5 SYNGR1 CEACAM21 ERMARD PER1 NKD1 PTPRCAP HMX3 PTPN4 RPS12 HROB MEGF6 PLEKHO1 GIGYF2 NFIC MROH2A BANF1 LAG3 CORO7 FES AKR1A1 PRAC1 GPR18 LPAR2 BORCS5 ADO ITGAD PAICS IL6R SLC2A4RG RPP30 SCAF8 AGPAT5 CLMB ETHE1 SEZ6L2 G3BP1 CHSY1 HIKESHI XPO7 UCHL5 CSTF1 IQGAP2 SAP18 GINS4 CALR HTRA4 KLHL21 DDX6 PRMT1 FURIN SH3BP5L EIF2B5 NIF3L1 LIF ZNF783 SLC51A KIAA0513 CEBPD FPR1 ASB16 UBN1 R3HDM2 GEN1 SLC17A7 MAP2K3 CREB1 NFE2 NSMCE2 TNP2 NEMP1 SDC1 GSN ITGB8 DTX3 MYH7 PANK4 SUPT7L WWTR1 ZNF646 RPS6KA4 CHURC1-FNTB SYCE2 LARP1 PVALB SLX4IP GPR183 PLCG1 ANGPT2 CACNG4 PDE4C PTPRJ SLC11A2 PACSIN3 DLX5 SLC25A37 RIC1 BTF3 CARD6 SOX6 AGFG1 GTF2E2 TOP1 KCNG3 BRSK1 PHTF1 MGARP CDK6 SHBG PTPN21 C8G RPRD1B PPARG MIDN LPAR1 SIRT3 TYK2 ZIM2 STKLD1 ERAP2 FANCI HEXD TBX3 MCM3 CHMP3 ARL14EP VPS45 EFCAB5 PRKCA GSK3A DRC5 SLC9A2 ACRBP NT5C3A HIC1 ERAL1 FADS2 CHCHD7 GJB2 RCSD1 LTBP1 ZNF225 TASOR2 DOCK10 TMEM141 CD274 GP2 TSG101 THAP2 PDCD10 ZNF384 CGRRF1 FIZ1 PITPNM1 CYB561D1 CEBPG SCN3A TANK CREM CKAP4 ERRFI1 TPR HELB PUS7L DHFR PERM1 TMEM60 SPSB2 KCTD9 CALHM5 ZFR CCAR1 TSPYL4 MAN2C1 HOXA4 CAPN14 INTS11 EZH2 HOXB3 SLC16A7 AHCYL1 MECR AP3D1 ZFYVE28 SH2B1 SPART SMCO4 C15orf61 RSL1D1 SLC2A12 SART1 C12orf57 SMC6 CHLSN SPIDR CLEC12B ARPC2 CSAD RALGPS2 CNOT9 RDH14 ADRA1B SH3BP4 PNMT IL20RA DIPK1B ACSS1 NPDC1 GABARAPL1 VWF C1QTNF6 BRICD5 ZFC3H1 B4GALNT1 ASPHD1 LYRM4 BLK GIN1 MRGBP SNX20 NFKB1 ADAMDEC1 TNNI2 CHD2 RARRES2 PLAUR NPC1L1 TOPBP1 COX7C IL20 KRTAP5-6 RGL1 OVCA2 S1PR3 FRY SOCS5 TSC22D1 NOL8 ATP6V1G3 DDIT3 FARS2 CENPF ATP13A1 ISG20 RIC8A APOLD1 DOCK8 AP4B1 ID4 NUDT19 DEFB135 GATAD2A PELP1 BACH2 SAMD10 ANKH CALHM4 NPFF HES7 SSC5D FCRLB FOXN4 DPP7 VPS18 ATP2B4 PFDN5 TMBIM1 NAB1 FAM167A NGEF MORN3 KRCC1 SNX27 TRPM5 HOXA11 DPRX BRAT1 VIL1 SNX24 CRISPLD2 RBM19 AUH CDS2 ID1 PYGO2 ZNF32 TBCK BACE1 ASPSCR1 ZNF470 PPCDC SPMIP7 CDK11A RPP25 EHD3 GATA3 ARRB2 RSPO3 POGLUT3 EED FOXR1 RABGGTA FERD3L SDR39U1 SP8 CORO1B TAF3 NEO1 MED13L DFFB RPL41 RNH1 FICD GLRX2 CST6 CHMP4A TRIB1 PACS2 FOXK2 HEXIM1 SKI FYN USP29 PSMC3IP CELF6 RUNDC3A METTL22 VTA1 INS IQGAP1 PLAA FBXL16 S100A7A SOCS3 IFNGR1 VKORC1 CSNK1G2 OSR1 MSH4 SPMIP8 INCENP TMED7 GPAT4 FOXD2 RGS14 DNAAF10 ERGIC2 RHBDD2 S100Z RBM17 EIF2B4 GHDC ST7L NUFIP2 MYO1H DNASE1L2 CYP24A1 KLHL36 MAP3K1 FAF2 MKKS ANKRD33B ZCWPW2 PTPN18 ZBTB38 SAMSN1 UTP4 ADAM9 GPBAR1 KLF1 SH2D7 MTCH2 DAO TMEM114 PXK GATD3 PPP2R2A FLOT2 AGTRAP CLEC16A SMCO1 PPT1 RASSF3 PPAT FBXO2 RPL13A CD247 RNF214 RSPH3 SUMO4 PRSS53 SCAMP5 JPH4 NUDCD2 HOXB6 STK32B RFLNB PLEKHF2 PLOD2 MED12L OPRD1 CKS2 VN1R1 PRSS8 CDH15 TIGAR TET2 SORT1 BPIFB1 UNC45B ZNF134 CAVIN1 NSUN6 IGF2 WIPF2 PGRMC2 GPN1 PTGER4 LYAR BCL2 ICE1 TMEM52B SAPCD2 AHR PIGK ANKS3 PYM1 PLSCR5 RNASET2 ZNF283 NDUFB5 KAT8 SCNN1A FASN ANK1 PUSL1 SLC25A39 BOD1 IL36R CS MPDU1 PAM16 SERP2 LDLRAD4 ABCC4 DKKL1 L3MBTL3 CDC37 C7 NEIL2 TTC32 SYT8 PARL PRIM2 ATXN2L SELENOF TCAP UNC119B PSME2 PLOD1 PYCARD GTF2A1 GMPR2 YTHDF2 PML OR13G1 BCS1L HSPBP1 ACKR5 NHLRC1 MUTYH FIGNL1 FN1 IKZF2 CDKN1B APOBEC4 NACC1 RSL24D1 DOC2B HINT3 RASGEF1C IFITM1 NAPA MMEL1 DCTD CD55 BLOC1S5 ACSL3 GSAP C1orf54 CCDC66 MRPL13 NCAPD2 NPHP4 ATXN1 ZNF155 SPIB ZNF296 NR1H3 CD58 FAM114A2 RBM38 RASGRP2 SRSF4 DDX41 ANXA9 CEP164 DYDC1 XIRP1 DGKD SFT2D1 SPP1 TMEM210 PAFAH1B3 MDN1 GPR65 MYG1 PRELP CARHSP1 MKX TNRC6B INPP5D CEP104 SLC18B1 SRR RABEP2 SNX2 IRF3 TM2D3 LTB4R2 PGAP4 RYK WNT7B AQP6 DLL4 EPC1 PAX2 DPH7 LITAF RSPRY1 SMARCA5 MAPK9 MYO1A RBPJ CDKN1C TBC1D2B APOA5 IL19 DPF2 EMC8 F2 KPNB1 TOE1 CD6 OR2T1 TIMELESS BAG2 RAB11A TMEM120B SEC16A GATA5 SMCHD1 CREG1 ZC3H10 ZNF583 STIMATE-MUSTN1 FRS3 CDCA8 NSA2 SLC25A33 VANGL2 CYP26A1 GDAP2 NXN UPK3A ITGA8 RAB3GAP2 GTF3C1 POGZ SLC16A13 DNAJC12 MAPK13 PXN CHRNB1 PPM1N ETS2 MARCHF2 ALS2 SMUG1 RPUSD1 IL32 CHKB MAP2K2 MINK1 LIME1 DNAJC5 FBH1 ELMO1 FST ARAP1 BUD13 SLC9B1 STRADB GPSM1 LRRC26 ATP13A2 TTF2 GPS2 ANXA11 RABGGTB DNAAF5 PKM PPP1R37 UTP15 BCL2L11 VRK3 LSM14A ZFP69B CHTF8 TNFAIP2 USP22 MIGA1 TMEM102 HM13 ALOXE3 TWF1 TAF5L NCK2 PAPOLG BORCS8 FLT3LG PCSK7 TGM1 SLC45A3 TMUB2 PLTP ZC3H4 CEP43 FARSA TAS1R3 CUL2 RNF224 WDR37 PROX1 TMEM230 HOXC4 LEF1 RPS24 IRF2BP2 PLEKHB2 ABHD15 TTC34 FABP1 PSMD1 BBS9 PDZD2 SUN5 SEC62 NUP153 RAB3IL1 CTTNBP2NL PPP3R2 MRFAP1L1 CEP250 CD40 BCAM PCSK5 ZNF233 OLIG3 GPX4 CCDC71L PSIP1 MAN2A2 C7orf33 CTU1 CDC6 ARHGAP45 INSM1 PARD6A TRIM14 KDM1B NECTIN2 ACBD4 BCLAF1 SLC16A3 COL9A3 PPIP5K2 RBL2 EIF4A1 MTRR MALT1 COX4I1 ADI1
